Paper: PMC3995740
Gene lists read by software from the paper's tables and supplementary files (Rummagene). Names were converted to human gene symbols, whatever the organism studied; row order is not kept.

Column: 1744-8069-10-18.nxml--Unnamed_0
Caption: Within-group random effect analysis of G2020 illustrated a significant (P < 0.0**1**)  Summary table for paradigms: Thalamus; SSC1: primary somatosensory cortex; SSC2: secondary somatosensory cortex; IPC: inferior parietal lobe; ACC: anterior cingulate cortex; IN: insular cortex; DLPFC: dorsolateral prefrontal cortex; MPFC: medial prefrontal cortex; FO: frontal operculum; L: left; R: right; +: activation; −-: deactivation; /: no activation or deactivationTHSSC1SSC2IPLACCINMPFCDLPFCFO
Genes (5): AQP9, CD44, ELOVL2, PHLDA2, TH
